Source: Rummagene, which extracts columns of genes from supplementary tables. Genes are given as human symbols even where the study used another organism, and not in the table's order.

Genes (5): WHR1, F11, C7, RLN2, CLIC1
Column: kmab-07-02-1006993.nxml--Clone
Caption: positive clones revealed 8 unique sequences containing one or 2 histidines in the CDRH3 (**Table 1**)  Positive pH-dependent clones selected by phage display. Sequences of positive clones displaying pH-dependent binding to hCXCL10 by ELISA. The frequency of each sequence as well as the CDRH3 and L3 sequences are presented in comparison to the C7 clone. (−) : same amino acid as C7; (.) : no amino acid at this position due to a shorter CDRL3C7H2G6F11A2E2B11G11E10

Paper: PMC4623423
